Paper: PMC7517826 (part 5 of 13)
Gene lists read by software from the paper's tables and supplementary files (Rummagene). Names were converted to human gene symbols, whatever the organism studied; row order is not kept.

Column: 13045_2020_941_MOESM14_ESM.xlsx-P15-gene
Caption: BMMCs. We used Microwell-seq on three healthy donors and established the analysis pipeline (Fig. S**1**)  Additional file 14: Table S1. Marker genes of individual t-SNE map
Genes (173): APMAP, CAMP, ACTB, RPL18A, SNX3, RPS8, CD24, NUCB2, LST1, RPL36AL, MNDA, ITM2C, HBD, FCN1, TMSB4X, ANXA1, TCN1, S100A6, P4HB, CST7, HLA-DPA1, CD52, S100A11, CORO1A, RPL31, HINT1, CTSS, AIF1, RPL12, SEC61B, HBA1, CNRIP1, CTSG, NKG7, ARPC5, ARPC3, NDUFB11, SERPINB1, LGALS1, ACTG1, H2AZ1, SAT1, MYL6, CALM1, GLRX, HLA-A, RPL14, TRMT112, FCER1A, RPS3, HLA-DRA, MMP8, AZU1, HMGB2, CFD, NPC2, RPL18, RETN, RPS29, FCGR3B, RPL3, CSF3R, BPI, RPS23, GCA, OAZ1, S100A9, LYZ, ISG20, RPL13A, HBA2, CD177, TYROBP, EVI2B, IFITM2, SSR3, BEX1, MZB1, MRPL16, CEACAM6, CAP1, ROMO1, CPA3, HLA-DRB1, CDA, SRGN, CA1, LMO4, VAMP8, MPO, RPS6, HMGN3, STXBP2, TMEM258, RPL32, RNASE2, HLA-DPB1, RPS25, HSP90B1, ATP5MC3, DEFA3, ELANE, XBP1, ARG1, CD63, HBM, ALAS2, CLEC12A, PRDX4, FOS, TPSB2, SUB1, EEF1D, RPS16, ALOX5AP, LCN2, SSR4, TPSAB1, SEC11C, ARHGDIB, DAD1, LTF, SOX4, HLA-C, JCHAIN, AHSP, PSMB7, DEFA4, SPCS3, PGLYRP1, OST4, HBB, CYSTM1, CCL5, LCP1, UBB, RHEX, TSPO, FCER1G, S100P, CD74, TMBIM6, CFL1, HPGDS, BCL2A1, COX6C, DERL3, S100A8, GNG5, SLPI, CAT, MYL12A, NDUFB9, PFN1, S100A12, BNIP3L, RAC2, HP, LDHB, ANXA3, PSAP, SPCS1, PRTN3, HMGN1, ARPC2, COX4I1, RPL7, S100A10, PSME2, CSTA, BTG1, PPIB, PSME1

Column: 13045_2020_941_MOESM14_ESM.xlsx-P16-Unnamed_0
Caption: BMMCs. We used Microwell-seq on three healthy donors and established the analysis pipeline (Fig. S**1**)  Additional file 14: Table S1. Marker genes of individual t-SNE map
Genes (517): NDUFA8, RPL4, ATP5F1E, PNRC2, PSMA4, VDAC3, HSPA5, DAD1, RPL6, NME4, ALOX5AP, SELENOS, ARMH1, ATP5PB, GNAI2, TIMM10, NPC2, CTSS, HSPB1, ARPC1B, BRK1, RPA3, PA2G4, HPRT1, RNASE3, MPC2, HSPE1, NOP10, HSP90AB1, MYL12B, NICOL1, CAPZA1, NDUFS3, CHCHD2, LMAN2, HNRNPD, SNRPC, RPL36AL, PYURF, RPLP1, CD59, CTSG, PSMC2, ANXA3, METAP2, XRCC6, GNLY, MPO, PLK1, RTN4, NDUFA9, SERP1, HNRNPM, SNRPB, SMIM24, NDUFB8, UBE2J1, FIS1, CNPY2, KARS1, YWHAE, CAT, HLA-DRA, BTF3, RPL21, PFDN2, CDCA3, CDK4, JCHAIN, NDUFB6, CCL5, CNRIP1, ATP5PF, SEC61G, PRSS57, SCPEP1, PET100, HM13, HMGB2, NDUFAF3, DPM2, TSPO, SNRNP25, LAPTM5, RPL13, IFITM3, NACA, COX6A1, GET3, MT-ND3, HEBP1, TMBIM4, PGLYRP1, GMNN, BLOC1S1, RPS27, ARPC3, RPL12, SNRPG, SUCLG1, ARPC5, NARF, GLRX2, ARPC2, CSTA, TRA2B, ACTG1, SLC25A39, CWC15, NGFR, TKT, PSMB4, LSM2, ANP32B, LST1, NCF4, OSTC, RPL39, ANAPC11, P4HB, HSPD1, COX7B2, RPS13, DYNC1I2, SERPINB12, GYPA, HK1, TXN, MZB1, SAE1, DTYMK, NCOR2, RACK1, MRPL22, TNFRSF17, RPS27A, RPS28, TUBB4B, NDUFB9, UROS, DERL3, DDT, CDA, CNIH4, SPCS3, RAD51C, HNRNPC, ZNF706, LXN, GLRX3, NUCB2, NUTF2, MYDGF, RPL29, ARF4, RPS15A, NDUFS5, SRI, RPL5, HSPA8, SRSF3, CYC1, AK6, COX6B1, C1orf162, MSRB1, RRM2, PCNA, PFDN5, LSM4, GLIPR1, RPS16, MRPL51, AZU1, EAF2, DNAJA4, LSM5, UBE2V2, UQCRH, CHCHD10, MS4A3, UQCRFS1, MRPS7, SNCA, SLBP, ITM2C, AK2, CD14, TBCA, NDUFAB1, MRPL21, SIVA1, CA2, MGST3, FBXO7, PSMA3, ETFA, COMMD6, MRPL14, C19orf53, PCMT1, SMIM1, PSME2, HCST, TUBB1, PLPP5, CLIC1, RPL38, PHB2, SAR1A, SOX4, CD24, DDX39A, MYL4, CCT8, TPP1, CFP, CKS1B, DDX18, VDAC2, PAICS, TUBB3, TUBG1, PLP2, CLC, HNRNPA2B1, TUBA1C, CYB5A, RPL10, TMEM59, TMEM147, RANBP1, HMGA1, OTUB1, SSR1, NUCKS1, GTF3C6, TXNL1, HSP90B1, KDELR2, NUSAP1, EIF3I, HOPX, COPE, TMEM208, EEF1E1, SELENOK, VKORC1, RNASEH2A, MAP2K2, CD82, RPL15, EPX, JPT1, COX17, TPGS2, PRG3, TPM1, ATP5ME, RPS14, CNPY3, CLTA, TCP1, TK1, YWHAB, PPIB, HSP90AA1, PSMD8, PPP1CA, SEC11C, TMED9, VSIR, REXO2, NDUFB5, RPL18A, DNAJC19, NUCLEOLIN, SERBP1, RPL10A, RPS23, NDUFB3, PPP1R18, LGALS12, VBP1, HERPUD1, RPL41, GZMA, TNFSF13B, SKIC8, RPS12, NKG7, GYPC, RPL19, CTSD, RPSA2, DNAJC9, PDIA6, CD38, AHSP, LIMD2, CCNB1, EPB42, NDUFB4, SSR2, PRDX2, CENPN, HBM, SEC62, TRAPPC1, TFRC, ELANE, HMBS, IGLL5, MRPL12, HNRNPA3, EMC7, ANAPC15, CCT2, ERP29, MICOS10, GYPB, TUBA4A, CYCS, SDF2L1, ELOC, SSR4, HNRNPK, PHB1, COX7B, DEFA4, GPX1, KLF1, AGTRAP, HBD, METTL9, CDC20, CDK1, FAM178B, SELL, PTRHD1, RNASEH2C, CALM3, SEC11A, PRDX6, TRMT112, DUT, SSR3, SUMO3, CD36, MRPL3, CENPW, HLA-C, COX7A2, GLRX, RPL14, NUDCD2, PIN1, MIEN1, HLA-E, BLVRA, FTL, TAF9, SCAMP2, MT-ND4L, PAIP2, PSMC1, SPCS2, TAGLN2, COMMD3, RPL22, RNH1, NDUFAF8, GUK1, KPNA2, POLR2I, PSMD14, CCT3, SYNGR1, RER1, RPL27A, ATP5MC3, EEF1A1, UBE2C, CACYBP, GFUS, ZFP36L2, CCT6A, OAZ1, BAG1, CLEC2B, BUB3, CCT5, TMED10, B2M, PSMB2, CTSW, CA1, PYCARD, DEFB1, ESD, HBG2, ERH, UROD, POLR2L, FUS, RPL8, TMEM14C, CST7, IFI6, APOC1, STMP1, TALDO1, EXOSC8, PCLAF, PDHA1, PTTG1, HBA1, RPL18, EMC3, SLC25A6, PCCB, NAA38, ENO1, DPM3, RABAC1, BANF1, NDUFB7, MRPL13, ST13, RBM8A, CFL1, DARS1, ARL6IP1, PPA2, CARD16, CDKN3, MACROH2A1, CCNB2, CKS2, UBE2F, SOD1, HIGD1A, PEBP1, RPN2, FKBP2, RWDD1, GLRX5, EMP3, XBP1, TMEM160, HMGN2, BPI, RPS3, ALAS2, HMGN3, GRPEL1, MED25, TMEM258, ATP6V0E1, UCP2, SERPINB1, POLE4, NDUFC1, IFITM2, RPL30, RPL32, PRTN3, RPS8, CLEC11A, RPS4X, TOP2A, RPS27L, RHOA, RNASE2, TIMM8B, GCA, NDUFA11, SRGN, SLIRP, EIF1AX, PRELID1, NUDC, MRPL15, MAP1LC3A, PRDX4, UBB, PSMC3, ZNRD2, ISG20, HBA2, SLC4A1, RPL35A, SPCS1, TYROBP, S100P, BOLA3, MRPL42, DNAJA1, PLAC8, RPL11, TPRKB, YWHAZ, OST4, RAP1A, RPS11, PLBD1, GADD45GIP1, RPS9, CD27, RPL24, PSMB6, STING1, RPL34, RPS15, NOP16, ACAT2, COX8A

Column: 13045_2020_941_MOESM14_ESM.xlsx-P16-gene
Caption: BMMCs. We used Microwell-seq on three healthy donors and established the analysis pipeline (Fig. S**1**)  Additional file 14: Table S1. Marker genes of individual t-SNE map
Genes (611): RPL15, NDUFS5, HLA-E, GADD45GIP1, NDUFB6, RAD51C, RWDD1, NDUFB8, SERP1, ATP5MC3, STMN1, YWHAE, CD14, NICOL1, HSPA8, LGALS1, SIVA1, SELL, HBD, ARPC1B, TAGLN2, HMGB1, GFUS, SNRPB, TXN, TMEM160, RPL10, COX7A2, ANP32B, NDUFAB1, GLRX5, GLRX, RPL41, FTH1, ELOC, VDAC2, UBE2F, ATP5MC1, BUB3, TK1, TMSB10, S100A12, NDUFS3, PYURF, PRDX6, MYL4, HNRNPD, VBP1, RPL27A, UROS, RPL34, CCT8, RPL32, SDF2L1, ACTB, HPRT1, CLEC11A, UQCRH, SMIM1, HSP90AB1, CDCA3, TRMT112, CAPG, PPIB, PAICS, RPL12, HLA-DRA, GNLY, SELENOK, LSM5, PSMB4, DEFA4, TCP1, TRA2B, CAP1, DERL3, TUBA1B, PSMD8, RNH1, H2AZ2, MRPL22, CFP, RNASEH2A, FCER1G, SSR2, NUSAP1, CACYBP, RAP1A, BLVRA, PCMT1, RPA3, CNPY3, SNRNP25, NARF, PSMA3, SNRPG, COMMD3, RPS26, SERPINB1, GET3, LST1, CD82, ATP5F1E, CTSD, EEF1B2, NCF4, TNFSF13B, UCP2, RPL30, NDUFA11, RNASE2, IGLL5, HINT1, S100A6, LXN, POLE4, FCN1, JPT1, JCHAIN, PRTN3, PPA2, S100A11, AGTRAP, PSMC2, DNAJC9, NKG7, UBB, HNRNPA3, SNRPC, CCNB1, COX17, SPCS2, COX8A, NUDC, CENPW, EMC3, SEC61B, CDA, PTRHD1, RPL31, SELENOS, TMBIM6, PA2G4, TFRC, UBE2C, RPS17, PSMA4, PCCB, SRGN, PCNA, RPS5, RPS15, HSP90B1, HNRNPA1, SAE1, MIF, ETFA, COX6A1, MPO, HEBP1, NAA38, PLP2, NOP16, RPS25, TMEM147, EPX, RPL19, RAC1, EMC7, HNRNPK, TAF9, YWHAZ, METTL9, DDT, NDUFB4, SNCA, CALM2, TUBB4B, PDHA1, DPM2, MRPL3, S100A10, PNRC2, CALM3, DUT, PRDX2, DPM3, DEFA3, S100P, NUCKS1, RPS3, PRSS57, SH3BGRL3, C19orf53, RPL7, SPCS1, CDC20, HMGB2, BAG1, CCL5, POLR2L, LAPTM5, MICOS10, PFDN2, PHB1, ANAPC11, PLAC8, ERH, RPL37, CNRIP1, MPC2, SERBP1, MGST3, TIMM10, PHB2, NACA, SPINK2, TPGS2, HLA-C, PCLAF, FUS, MS4A3, POLR2I, RPL24, CCT6A, CCNB2, PFN1, DDX18, NDUFB9, SUCLG1, ESD, PRDX4, PRELID1, DNAJA4, MAP1LC3A, ACAT2, TYROBP, RHOA, KPNA2, RPL39, NCOR2, HNRNPA2B1, RABAC1, CCT2, MRPL51, VSIR, ANXA3, RPL18, MRPL13, PSMD14, HIGD1A, GRPEL1, SEC11A, SLC4A1, LSM4, NDUFA6, RPS18, PET100, RPL5, SLC25A39, CD36, RACK1, HSPE1, PSMB2, TUBA1C, COTL1, TPRKB, CA1, PPP1R18, STMP1, GCA, RPS27A, EAF2, LSP1, PGLYRP1, ARPC5, RPL37A, S100A9, ANAPC15, SEC62, KDELR2, SLBP, GLIPR1, HBG2, CD38, RPS19, HLA-DPA1, CST3, LIMD2, ST13, CDK1, ARPC2, MGST1, EEF1E1, IFITM2, DDX39A, PRG3, XBP1, RPL18A, ARF4, TRAPPC1, NPC2, HLA-DRB1, TXNL1, RPLP1, SSR4, LMAN2, RPL27, RPLP0, SOD1, ITGB2, CCT5, MZB1, SNRPE, REXO2, NME4, HMGN2, BPI, MED25, SRI, NDUFA8, CSTA, DAD1, HBM, CST7, B2M, GUK1, UBE2V2, FAM178B, CTSS, TMEM59, CLC, ENO1, CNPY2, NUCLEOLIN, RPN2, NDUFB3, RPS14, TPM1, PDIA6, PLPP5, TBCA, RPS15A, SSR3, TUBA4A, ATP5ME, RPS11, CENPN, TUBG1, IFI6, RPL7A, MYL12A, PFDN5, PSMB6, YWHAB, CD74, BLVRB, RPS24, ARL6IP1, IFITM3, MNDA, CALM1, ELANE, MACROH2A1, EIF3I, LYZ, HOPX, GRN, RNASE3, TIMM8B, BRK1, NPM1, EEF1A1, P4HB, H2AZ1, RPSA, SMIM24, RPL4, S100A4, RPL35, COX6B1, SKIC8, RPL8, MS4A6A, CARD16, RPL9, RPL36, TUBB, CYB5A, GNG5, HM13, NHP2, PLK1, COPE, LGALS3, RPS2, DNAJA1, KARS1, RPS4X, HMGN3, RPL11, RPS16, UROD, CHCHD2, NDUFAF8, SYNGR1, APOC1, TALDO1, HNRNPC, MRPL21, CLIC1, RPL36A, SEC61G, RPS23, POMP, RPS3A, HBA1, CFL1, AK2, FBXO7, KLF1, BANF1, RBM8A, MT-ND3, PPP1CA, SRSF3, HMBS, CYC1, SPCS3, PAIP2, GZMA, TMSB4X, TMED9, NDUFAF3, HSPD1, EIF1AX, C1orf162, CKS2, ATG3, ALAS2, ALOX5AP, NDUFB5, RPS21, FTL, BLOC1S1, RPL3, DYNC1I2, NUDCD2, ITM2C, STING1, CHCHD10, S100A8, TKT, DTYMK, ATP5PF, RPL22, DEFB1, SSR1, RRM2, HNRNPM, CLEC2B, SCPEP1, MRPL12, HSPB1, CD59, TSPO, OAZ1, RPL21, UQCRFS1, COX5A, CCT3, EXOSC8, CWC15, GYPC, PSAP, RNASEH2C, TMED10, AZU1, HERPUD1, HSPA5, AHSP, AK6, GPX1, RAN, ISG20, VDAC3, ATP5PB, CD52, ACTG1, PTTG1, HSP90AA1, SLC25A6, GTF3C6, RPS13, SKP1, PYCARD, RPS6, TMEM208, ARMH1, ERP29, RPL10A, CA2, DARS1, PSMC3, PLBD1, BOLA3, CAPZA1, HBA2, MYL12B, GMNN, MYDGF, TOP2A, TMEM258, RPL6, NUTF2, RTN4, ATP6V0E1, XRCC6, CTSW, CKS1B, GYPB, CD24, MAP2K2, RER1, RPL26, RANBP1, RPS8, OST4, RPS27L, ZFP36L2, TPP1, MRPS7, UQCRQ, GYPA, RPS27, HCST, TNFRSF17, RPL38, MRPL42, SLIRP, HMGN1, NDUFC1, RPL14, NUCB2, RPS10, ANXA2, RPL35A, DNAJC19, CNIH4, ZNRD2, GLRX3, MRPL15, SAR1A, MRPL14, BTF3, CDK4, CAT, NOP10, PSMC1, NDUFA2, TMEM14C, NDUFA9, ARPC3, AP1S2, LDHB, OSTC, ZNF706, RPL29, FKBP2, CLTA, SUMO3, CDKN3, SUB1, PIN1, CD27, HK1, SEC11C, GNAI2, METAP2, NDUFB7, UBE2J1, HBB, RPS12, SOX4, MT2A, PEBP1, EMP3, FIS1, LSM2, MIEN1, SCAMP2, CYCS, MSRB1, RPS9, HMGA1, MT-ND4L, RPL36AL, RPL13A, ATP5IF1, EPB42, COMMD6, RPS7, TMBIM4, PSME2, COX7B, RPL13, RPS28, CTSG, OTUB1, RPS29, VKORC1

Column: 13045_2020_941_MOESM14_ESM.xlsx-P17-gene
Caption: BMMCs. We used Microwell-seq on three healthy donors and established the analysis pipeline (Fig. S**1**)  Additional file 14: Table S1. Marker genes of individual t-SNE map
Genes (830): TAGLN2, SPTA1, HLA-DPA1, RNASEH2C, HMGB1, TXN, ASAH1, HBM, HCK, ATP5ME, RPS9, TMEM258, CFP, FOS, PSMD4, IGLL5, WSB1, SAT1, RPS4X, CENPW, GPX4, PSMA1, ATP5F1E, COX17, SNCA, AP1S2, SSR2, GUK1, DERL3, RFLNB, NAA50, CYBA, HNRNPDL, RAD23A, TCP1, BSG, C1orf162, GLRX, FYB1, HDGF, LAPTM5, CST3, ANP32E, ARPC5, NXT2, RPS12, SLC4A1, CD164, NDUFB8, IFITM3, TMEM59, SDF2L1, HMGB2, EIF1, MPEG1, FDPS, PA2G4, RAN, NHP2, HNRNPH1, NDUFB9, HNRNPD, ATP5MC3, CCT4, PPA2, GSTP1, RAB31, TUBB, ANAPC11, ST13, SEC61G, GAPDH, PDK1, MYL12A, PSMB6, PEBP1, MTCH2, BLOC1S1, RPSA, LILRB1, LST1, BTG1, NUCKS1, CACYBP, RPL9, DDX21, NFE2, RPL23A, PSMB1, SPCS2, COXFA4, VDAC1, HLA-DRA, PICALM, PSMB5, NEDD8, SRSF7, NUSAP1, SSR3, AK2, ITGAM, MYB, TUBA1C, CPVL, ALAS2, RPL3, RPS10, TIMP1, PRR13, DBI, WDR83OS, FBXO7, APMAP, CFL1, HMGN2, ATF4, NDUFB11, CARD16, GNAS, CEACAM6, COX7B, ATP5PO, TPP1, RPL36A, MRPL27, S100A11, BID, PPIA, PPP1CC, CCT7, RBX1, IL17RA, BST2, HBG2, COTL1, ARPC2, MRPL51, ARHGDIA, RTN3, CFD, ANXA1, RPS24, CTSS, TRAM1, GRN, HLA-E, EMC3, PRDX6, EIF5A, LUC7L3, NDUFS5, TIMM13, SERPINA1, HNRNPU, FKBP8, UBE2C, GTF3C6, ACTB, VCAN, ZNF706, BRI3, RPS28, RPS23, TMEM14B, NOP58, CTSD, HSP90AB1, SUMO2, KPNA2, PPP1CA, HP, ACTG1, NACA, HLA-A, PLK1, ATP5F1B, COX8A, RPS18, TMEM14C, KCNH2, LITAF, CDC42, S100A9, ARL6IP1, EIF5B, CA1, ARF4, MT-CO1, TPI1, MS4A7, CSTA, ATP5F1D, COX7C, ZFP36L2, GNG5, AIF1, SET, ATP5PB, NDUFAF8, RNASE2, TALDO1, CBX3, CKS2, HSPA8, RPL11, KDELR2, YBX3, RPS27, SELENOS, DEFA3, DPM2, TMEM167A, RPL37A, SSBP1, UBE2I, PAICS, S100A6, HLA-DPB1, CSNK2B, SEL1L, SLAMF7, EIF3I, PSMA4, PSME1, MRPL33, RNASET2, MRPL41, MS4A6A, CXCR4, RPL21, UBL5, SSR1, SPCS1, TYMS, TAF9, HNRNPC, NAP1L1, NAA38, CALM2, OST4, OAT, UROD, SAMHD1, RPLP0, RPL14, YBX1, CAPZB, IL32, RACK1, HLA-DMA, ELOB, PDIA6, PTP4A2, NCF2, ATP5MG, VDAC3, ITM2A, FTL, FECH, S100A10, FGR, TGOLN2, PRDX5, LDHA, EEF2, PSMA7, CPNE3, NDUFS8, RPL34, RPL26, FXYD5, ATP5IF1, PTGES3, XBP1, MRPL52, LTA4H, CCNG1, RPS27A, XRCC6, RNH1, PSMB7, PRKCB, PLAC8, ARL6IP5, RETN, ADI1, GFI1B, MT-ND2, CD27, PGK1, GATA1, NDUFA6, UBB, ERLEC1, TRAPPC1, MRPL20, PSAP, EIF4A2, PNISR, PRDX2, S100P, SLC25A39, RPL18A, DNAJA1, CA2, BASP1, COX7A2, CLEC12A, ZFR, MT-ND5, HMGA1, PFN1, DAZAP2, CLC, DAD1, LAIR1, RPS17, HNRNPA1, TUFM, CCNB2, FKBP1A, HSPE1, RAC1, ACTN4, DUT, CLEC11A, METAP2, TUBA1B, MAD2L1, MIF, BLVRB, RPL8, TMBIM4, ATP5MK, CST7, SLIRP, TXNDC17, LYZ, TRMT112, MSN, GCA, CD44, HBA1, RPL22, PRTN3, SNX3, CNPY3, HNRNPA3, MTDH, GNAI2, RPS20, SRP14, MNDA, POMP, PYGL, MT-ND4L, RHAG, ATG3, ATP5F1A, FGL2, LBR, SARAF, EIF1AY, NOP10, ADSL, SNRPB2, RPS3, FUS, SNRPG, AKR1C3, PSMB8, RPL41, RPL36AL, ATP5PF, HEMGN, GYPA, HBD, RPL39, CLTC, HLA-DRB5, GDI2, MPC2, BCL2L1, GLIPR1, ZYX, NKG7, TNFRSF1B, S100A8, CDA, TMSB4X, HERPUD1, NUDC, ILF2, BTF3, AHNAK, CLPTM1L, ANP32B, PPDPF, NOP53, RPL36, LRRFIP1, SEC62, TFDP1, LMAN2, CEACAM8, TFRC, RTN4, TSPO, NDUFS6, RBIS, STMN1, RPL7A, ALOX5AP, MFSD1, RPA3, CCNB1, CAP1, TCN1, VAMP8, SOD1, SERBP1, LSM5, CCT6A, EIF3M, CAPG, HNRNPH3, DUSP6, MTPN, BANF1, MS4A3, LDHB, NDUFC1, LSM7, RPS8, COPS3, CD53, EPB42, SCPEP1, SEC61B, HM13, PTTG1, SELENOK, ATP6V0E1, CTSA, ATP8B4, RPS3A, CX3CR1, HSBP1, RPL15, SEC11C, EIF3H, S100A4, ANXA3, LYN, RPS13, NDUFB3, RPL27A, IFT25, GRK2, PCLAF, RPL32, NME1, IRF2BP2, RPL31, BNIP3L, EEF1D, B2M, CD52, MYL4, RPS7, VPS29, MT-ND3, PTPRC, UQCRH, OAZ1, CD99, ITM2C, RNASE3, HLA-C, COPS9, LSM3, CHCHD2, SRGN, TPT1, TENT5A, SNU13, PGD, NDUFA1, PPIB, PCBP1, SMC4, NDUFA11, FIS1, AP2S1, PRDX1, CD38, MT-CYB, GYPC, CD3D, PLP2, LRPAP1, SERPINB1, ACTR3, MINPP1, CALR, CCT2, CALM1, SNRPD2, PDCD4, GLUL, PFDN5, HSP90B1, RPN2, CKS1B, ATP6V0B, RPL37, ENO1, NDUFA10, PABPC1, COX5A, EEF1B2, SNRPD1, MPP1, FTH1, FCGR3A, COX6C, SKAP2, RAC2, RPS5, TKT, EIF4B, CCL5, NDUFA2, RPS26, ARPC3, UCP2, DDX5, POU2AF1, UBE2L3, RPS29, MACROH2A1, EIF2AK1, PTMA, RPL13, PADI4, ARHGDIB, TMSB10, RPL19, POU2F2, ELANE, HNRNPA2B1, SLC25A5, TXNL1, DEFA4, UQCR10, SIVA1, RPS15, TMPO, GZMA, SRI, MZB1, RPL13A, HP1BP3, RPL24, MGST3, STMP1, SLC75A1, IL2RG, UQCRQ, CITED2, MT-ND1, LXN, TUBB4B, SNRPE, RANBP1, HSPA5, RHOA, WNK1, CALM3, ATP1B3, PLPP5, AHSP, CNIH4, FKBP2, ANK1, CKLF, TXN2, LIMD2, FKBP11, NPC2, SSB, RHCE, SH3BGRL, RRM2, CCL23, CTSG, RPL22L1, NDUFB1, YWHAZ, NUCB2, IMPDH2, H2AZ1, VMP1, H3-3B, DNAJC19, PRSS57, SNRPB, CLIC1, RPL23, LCP1, RPL4, JCHAIN, TOP2A, ESD, MIMS2, SNRPC, CD63, BTG2, MYDGF, ELOC, FCN1, LMAN1, SLC7A7, CANX, PLEK, RPL7, NDUFB6, S100A12, RPL5, MYL6, TBCA, MGST1, PRMT1, NPM1, EVI2B, UQCRFS1, TXNIP, BEX1, TMBIM6, CTSB, PCNA, SRSF2, RPS2, BPI, RPL18, RPL30, RPL10, HINT1, HCST, CCT5, IGFBP7, HLA-DRB1, PDIA3, SKP1, COMMD6, CYCS, RIPOR2, RPS4Y1, VSIR, ARPC1B, HBB, MRPL21, ITM2B, UBE2J1, NDUFAF3, CMTM6, SUMO1, SDHC, LGALS3, FAM107B, H2AZ2, LMO2, RPL35, EEF1A1, RNASE6, ITGB2, CD59, RPS21, TMED9, EIF3D, GLRX5, CCND3, SLC25A37, SNRPF, SUB1, PSMD8, CD24, CAT, RAB27A, COPE, CLNS1A, LAT2, MRPS18C, HMGN1, CCT3, EIF3E, SELENOW, ANP32A, COX5B, METTL9, CD74, RPL12, HLA-B, MZT2B, EIF4G2, RPL10A, TMED10, HLA-DMB, YWHAB, P4HB, MORF4L1, RPL29, LAMTOR4, RPS14, ETFA, NUCLEOLIN, HMBS, GPI, NDUFB4, C1QBP, RPS25, COX4I1, BUB3, RBMX, APLP2, APRT, RPS6, EAF2, BAX, CORO1A, GYPB, RPS15A, SAP18, ATP5MC2, CD82, PSME2, FCER1G, CYBB, SRSF10, MYH9, CCT8, ERP29, NDUFAB1, CD36, ATP5MC1, NCOA4, OSTC, RPS19, NUTF2, AZU1, LILRB2, MRPS21, SLC25A6, SF3B6, APOBEC3C, SELENBP1, RPLP2, IFNGR2, MT-ATP6, VIM, SSR4, TPM3, CD37, HBA2, PKM, PCMT1, RPL38, ANXA2, RPS27L, STOML2, ACTR2, DUSP1, PGLYRP1, POLR1D, SLC2A1, STOM, SPCS3, MT-ND4, TRA2B, TNFSF13B, HCLS1, TYROBP, CASP1, EMP3, PDIA4, RPLP1, DEFB1, ISG20, GMFG, HSPD1, PIM2, REXO2, PRDX3, EMB, RPL6, ATP5MF, SH3BGRL3, UBC, SYK, SEL1L3, SERP1, SPINK2, PRDX4, HLA-DQB1, MMP8, FLNA, FLT3, GPX1, JPT1, RABAC1, PYCARD, HSP90AA1, NREP, RPS16, RPL27, RBM8A, DECR1, RPL28, PSMA3, DDT, LGALS1, GADD45GIP1, SRSF3, ERGIC3, IFITM2, RPS11, RPL35A, GTSF1, HLA-DQA1, MT-CO3

Column: 13045_2020_941_MOESM14_ESM.xlsx-P18-gene
Caption: BMMCs. We used Microwell-seq on three healthy donors and established the analysis pipeline (Fig. S**1**)  Additional file 14: Table S1. Marker genes of individual t-SNE map
Genes (830): PCMT1, CBX3, CD48, HDGF, PPIB, SCP2, S100A11, PTTG1, ALOX5AP, H2AZ2, H2AZ1, FKBP11, DTYMK, IGSF6, REEP5, NKG7, HNRNPK, RPS19, RPS7, UGP2, NDUFB8, TXNL1, HMGA1, HLA-DPB1, HAT1, RAD23A, RFESD, CAMP, RNASE3, PSMA1, EIF2S2, TAF9, CTSA, VIM, GYPB, RPL23A, TCP1, LGALS1, POU2F2, EIF3E, B4GALT5, ATP8B4, UQCC2, RAC2, TMSB4X, CHCHD2, MZB1, FCGR2A, BSG, JCHAIN, LPAR6, VAMP8, BTG1, RHAG, DNAJA1, S100A12, ATP5PO, RPL37, FCGR3B, SMC4, FYB1, LYZ, ACTN1, SNRPC, PNRC1, NAA38, RPL7, NUCLEOLIN, ATP5MK, RGL4, ATP5IF1, ID2, UCP2, PCNA, TALDO1, RHCE, HSD17B11, C1orf162, MPO, HSP90AA1, EIF1, RPS3A, GBP4, ANAPC11, RPS15, PSMB1, ANP32B, ATP5F1E, IFNGR1, MRPL13, PYCARD, CKLF, MYDGF, XBP1, NDUFA12, RPS12, BAZ1A, SLC25A6, RPL19, TSPO, PRDX6, COX7A2, ATP5MJ, C19orf53, RPL9, ARPC1B, CAT, ANK1, NDUFA6, IGFBP7, TAGLN2, RBMX, ATP5ME, VCAN, ACTR2, MRPS18C, CYP4F3, ORM1, PADI4, SYNGR1, ELANE, RPL30, BLOC1S1, NDUFB4, RAN, ACTG1, ZNF706, APOC1, SON, FPR1, ENY2, S100A9, CCNB1, STMN1, HNRNPA2B1, POMP, RPL41, RPS28, NDUFS5, H3-3B, ITGB2, ATOX1, ISG20, MT-ATP8, CDK1, JAML, GPR160, ALAS2, RPL39, FADS2, LCN2, SLC25A39, P4HB, ARL6IP5, DNAJC9, FAU, RPL36A, WSB1, PABPC1, PA2G4, ERH, VNN2, MMP8, CAST, LGALS9, TFDP1, SSR3, TBCB, CTSS, LUC7L3, TXNDC17, RPL11, TMA7, GLUL, FCN1, TMEM59, SRSF3, RPL22, DDX5, SUMO2, SERP1, SERPINA1, POLR2I, DYNLT1, HBM, RPL35A, LAMP2, NACA, COX5B, PSMB7, RPL27, CCT2, NDUFA2, RACK1, LY86, SELL, RPL35, RPSA, COX17, AIF1, PSAP, HIGD2A, TFF3, NPM1, GLRX, RPS4Y1, CENPW, SSB, DEFA3, TMEM176B, RBIS, CCL5, ATP5PB, PGD, DERL3, MRPL51, ATP5F1C, NDUFS6, CYBB, SSR2, AHSP, ITM2C, RPS13, REXO2, EDF1, METAP2, PFN1, THOC7, AP1S2, UBA52, EIF3K, ACTR3, MS4A3, CNBP, PTPRC, TPP1, TMEM123, SEC61B, ELOB, RPS27A, RPS3, GZMB, TIMM8B, ACP1, B2M, IQGAP1, ZFP36L1, COX5A, ATP5MC3, PSMB6, HLA-DRA, AQP9, SH3BGRL, MSN, VAT1, LAIR1, WIPF1, EAF2, IFITM3, RPLP0, NDUFB6, PSMB9, MRPL22, NDUFA3, MNDA, TMED10, SNRPD2, MRPL20, RPS23, SMIM24, TMEM14B, TBCA, PSMA3, CALM3, GZMH, TFRC, GIMAP7, PIP4P2, COX6C, LSM3, RTN4, EEF2, TKT, MYL6, SPCS1, LRRFIP1, C1QA, SF3B6, RBM8A, GZMA, TMEM14C, CITED2, SUSD3, CPNE3, ITM2B, RPS8, CKS2, SUB1, SF3B5, CYSTM1, HEMGN, SLC25A5, TUBB, PTGES3, RPS17, RPL5, NME4, RPS10, RPL26, RPL32, HLA-C, CANX, COMMD6, CSTB, FGL2, RPL29, CD63, PKM, PSMA7, SKP1, HIGD1A, HMGN1, RPLP2, BASP1, UROD, HLA-DQB1, RPL13A, GRN, AKR1C3, ANXA3, COTL1, PRDX3, CTSC, NDUFAB1, CD36, TNFSF10, UQCR10, GCA, SEC11C, LDHA, LCP1, RPA3, ATP5MC2, SRI, NDUFV3, ATP5MF, CLEC2B, RBX1, OLFM4, SNRPB, LIPA, PRDX5, BPI, LTF, HCK, HSBP1, NUTF2, ZFP36L2, CALM2, S100A10, ESD, MT2A, SSBP1, NAP1L1, ATP5MC1, TIMP1, CX3CR1, RPL22L1, PGK1, PFDN5, UQCRB, PGLYRP1, APEX1, PET100, HBG2, RPL13, MPC2, ARRB2, CDA, KDELR2, SPI1, EMB, RPS14, SNX3, CD68, HNRNPAB, OLR1, ROMO1, S100P, TYMS, CD52, CD44, EEF1E1, RPS26, DNAJC15, UBE2T, DECR1, NDUFS8, NDUFB11, NAAA, ZYX, RPL12, NDUFA8, ALDOA, MT-ND4L, CD177, CD14, GSTO1, RPL36AL, QPCT, NHP2, UQCRH, PDIA6, SCIMP, CD37, FAM107B, RPL18, GPX1, UGCG, SPCS2, CLIC1, HLA-DPA1, POLR2L, GPI, P2RY13, DYNC1I2, MRPL42, LDHB, CSTA, EIF3H, WARS1, STOM, BLVRB, NDUFB3, PRDX4, RIPOR2, LYN, SORL1, JPT1, MS4A7, ADSS2, ATP6V1G1, HSPA8, MRPL52, TCN1, ILF2, CALHM6, EEF1D, PSMD6, RPS15A, HSP90B1, NDUFC1, MYO1F, ARPC2, MRPL33, RPL36, RPL15, ANXA1, EIF1AY, POLR2K, RNASE2, GYPC, OST4, SAMHD1, FTL, RGS2, NCOR2, SNU13, CNIH4, ASAH1, ATP5F1B, LYST, GSN, TMEM258, RPS4X, DBI, S100A8, GLIPR1, SRGN, HLA-DRB1, HLA-E, RPLP1, SPCS3, TPT1, HLA-B, NDUFA1, FBXW2, RPL31, GYG1, ATP5PD, NEDD8, HBA1, PSME1, FCER1G, SRP14, KCTD12, SLIRP, RPL34, RPS27, TRA2B, ABRACL, UBE2J1, MTDH, NDUFB9, CLEC11A, PECAM1, TXNIP, ARL4C, VPREB1, COX7B, EIF3I, CPVL, NCF4, RGCC, SAP18, PSMB2, FIS1, EXOSC8, CSNK2B, APMAP, YBX1, SEC61G, HBB, NDUFB1, RPL14, RFLNB, IFITM2, MPEG1, SEC11A, LGALS3, HNRNPA1, SNRPD1, CA1, RETN, CAP1, NME1, ARL6IP1, PPP1CA, NUCB2, HSPE1, ATP5F1A, HCLS1, MRPS21, STMP1, PIK3AP1, HNRNPA3, MACROH2A1, TUBA1C, ATP5PF, HNRNPD, VDAC3, RPS29, TOMM7, RPL23, RANBP1, PABPC4, SERF2, MYH9, APP, CLEC12A, TIMM13, CTSB, LSM5, PTP4A2, COXFA4, PRDX2, UBB, SRSF7, RPL18A, RPS18, CFL1, ZFP36, GABARAPL2, UBE2V2, SERPINB1, TUBA1B, CXCR2, ANAPC16, SNRPG, NDUFB5, DUSP1, PFDN4, AZU1, CNN2, VSTM1, CDKN3, NDUFA5, CST7, TMBIM1, WDR1, VPS29, MT-ND5, PTMA, CALM1, RPS21, CXCR4, ARPC5, NDUFC2, BOLA3, NDUFB7, EVI2B, MICOS10, PPIA, RPS20, MMADHC, CTSD, GTF2A2, EIF5B, MS4A4A, CMTM2, RPL38, RPL8, CEACAM1, ALAD, MYL12B, MYL4, HMBS, S100A4, MAGOH, PRTN3, FKBP1A, TYROBP, PSMA4, SDCBP, LTA4H, BIN2, GSTK1, METTL9, COPS9, RPL10A, CTSG, PARK7, COX7A2L, HP, TNFSF13B, DEFA4, CD53, TXN, LST1, VBP1, SLC4A1, S100A6, CA2, DDX17, DUSP6, DNTT, PILRA, UXT, DDX18, CSF1R, NOP10, DYNLRB1, MGST3, RRM2, PYGL, COPS3, RPS6, RPS2, EMP3, RPS25, SNRPE, SELENOK, RPS24, SOD1, SOX4, RAB31, SAT1, NCF2, EEF1B2, OSTC, RTRAF, CST3, LSM7, ELOC, CD99, RPL24, DYNLL1, SSR4, SLC25A3, PSMB3, CHCHD7, LAT2, CYCS, DUT, SOD2, MRPL57, GAPDH, TUBB4B, RPS11, SERPINB10, FKBP2, PSMA2, BRI3, SNRPF, NCOA4, FXYD5, NPC2, CASP1, PRDX1, COX4I1, FGR, VASP, UBE2D3, RPL4, ENO1, FLNA, GMFG, MS4A6A, RPL28, RTN3, GNAI2, CARD16, MSRB1, PRELID1, GNLY, TRMT112, CWC15, LSP1, HERPUD1, UBC, PLEK, HSPD1, CEACAM8, COX20, ORMDL1, CD164, RAB7A, TNFRSF17, FCGRT, HMGB1, RPL37A, NAMPT, PSME2, PLP2, RPS5, RPL10, CD59, APLP2, NDUFS4, CCT5, HLA-DMA, TMSB10, MCEMP1, CEACAM6, DAD1, HEBP1, BTF3, UBL5, GIMAP4, LITAF, SVIP, PAICS, TMPO, HINT1, ITGAM, RNASET2, FECH, GSTP1, ALOX5, CORO1A, PCLAF, GYPA, RPL3, FTH1, HMGN3, HBA2, SNRPD3, ACTB, SH3BGRL3, COX6A1, HNRNPC, BST1, RPS9, HSPB1, CASP4, OAT, CSF3R, SLC25A37, LAMTOR5, ARG1, COX7C, CKS1B, SPN, EIF3M, RAB27A, TPRKB, KGD4, XRCC5, HSP90AB1, SLPI, CDC42, ARPC3, RPL7A, SRSF2, LAPTM5, FCGR3A, IRF2BP2, SEC62, YWHAZ, CCT4, TMBIM6, RPL27A, HBD, SRSF5, PLSCR1, RPS27L, GTF3C6, C1QB, MYL12A, COX8A, RPL6, ATG3, FOS, IL2RG, PLAC8, HMGB2, HSPA1A, FBXO7, RPL21, CHI3L1, CD74, ARHGDIB, RPS16, CD24, ANXA2, SNRPB2, UQCRQ, PSMA5, GLRX5, SERBP1

Column: 13045_2020_941_MOESM14_ESM.xlsx-P19-Unnamed_0
Caption: BMMCs. We used Microwell-seq on three healthy donors and established the analysis pipeline (Fig. S**1**)  Additional file 14: Table S1. Marker genes of individual t-SNE map
Genes (399): SH3BGRL, YIF1B, ATP5MF, NDUFB9, CCL5, HP, CTSS, TPT1, BPI, RGS1, NANS, ANXA1, HMBS, CTSG, GSTO1, MDK, SEC61B, CRELD2, LGALS1, SLC75A1, SLC38A5, HCST, MSRB1, TUBA1B, CD74, PGLYRP1, SLC25A5, UROS, PGD, SRP9, PSMC3, TRAM1, LTA4H, SUMO1, CD59, MT-ND2, MEF2C, IMPDH2, PDK1, ALAS2, ACADVL, APRT, HM13, BIN2, HSPA5, EMB, UBE2J1, MPC2, HLA-C, SRI, MANF, NPC2, SPCS1, TAF9, IGFBP7, MYH9, ARG1, SUMO2, BSG, SMIM1, NUDC, MYL12A, CNDP2, IFT25, MT-ND3, RPS4Y1, GNLY, CKS2, NDUFB1, JUN, SELENOM, PRELID1, GRN, BAX, APH1A, KDELR2, MINPP1, RBX1, CDKN2A, OST4, NDUFA2, HLA-DPB1, GPI, TMBIM6, DYNLRB1, BST2, SRA1, TUBA1C, CST7, GATA1, COX17, AHSP, ETFA, PCLAF, LST1, ANXA3, DENND10, MAT2A, TKT, ARPC5, STOM, SMIM24, CYSTM1, NDUFAB1, NME1, PDIA4, PLSCR1, ERGIC3, HLA-E, HSPE1, APOBEC3C, SNRPB, HMGA1, PRDX2, NOSIP, RPS27L, ID2, NDUFC1, PHB1, CLEC11A, TRMT10C, ANXA11, CNPY2, PSAP, SLC25A39, HSPB1, UQCRQ, MYC, CD9, EPCAM, ITGB2, LTB, UBAC1, MGST3, NREP, HLA-DOB, NUCB2, PRTN3, THEMIS2, CHCHD10, P4HB, KLF13, CDKN1A, JCHAIN, TXNDC11, TMEM14C, CALM1, NDUFAF3, PA2G4, VIM, JUNB, RAN, NEU1, GLRX2, ITM2A, BTG1, LMNA, CCDC167, EIF4G2, DEFA4, S100A12, MGST1, UCP2, MACROH2A1, PCNA, GCA, DUSP11, RABAC1, BCLAF1, SSR3, PRDX3, MYO1F, SVIP, RNF130, BLNK, MS4A3, SSR4, SERPINB12, CD79A, ATF4, CALR, CDK4, CLPTM1L, SLC66A3, CD24, WDR46, RPS26, MT-CO3, SPCS2, HLA-DRA, ISG20, RPN2, SLAMF7, SELENOK, COPZ1, CAMP, IL32, RNASET2, DUT, CST3, DNAJA1, CD36, RPL14, AZU1, SLC25A37, B4GALT3, LAPTM4A, RPS16, SPAG4, CTSD, CA2, LCN2, ATP5MC1, CHI3L1, FCN1, HNRNPR, HPGDS, NHP2, YWHAB, TXNIP, GLG1, DNAJC4, ALG5, TXN2, UQCRH, ECHS1, LCP1, CTSW, LMAN1, SELENOW, AIF1, IER2, TOMM7, LMAN2, ERH, GSTP1, NME4, TYMS, SEC61G, CEACAM6, CALR3, FKBP11, CYC1, RPS21, TMUB1, ALOX5AP, LGALS3, PRDX1, GLRX, RRM2, GLRX3, AP1S2, GUK1, RAB7A, MIF, TMEM59, SARAF, S100A11, CD27, TSPO, TXNDC15, DRAP1, MNDA, COPE, PIM2, PYCARD, FCER1G, HMGB2, MPP1, RGL4, SIVA1, HBS1L, MT-ND1, TPI1, COX8A, ERLEC1, HSP90B1, RNF5, TPSAB1, SLC25A51, HLA-DPA1, RHEB, SELENOS, CTNNBL1, HSD17B8, PEBP1, SLIRP, IGLL1, PKHD1L1, TMEM14B, HSPA8, BLOC1S1, SYNGR1, CASP3, CSF3R, NPM1, LTF, RNASE2, IFI27L2, FOS, RPL23, PKM, PCBP1, MT-ND5, BLVRA, NKG7, EAF2, RETN, MZB1, HERPUD1, HLA-B, RHEX, TPSB2, SOD1, SDF2L1, CD53, RNASEH2B, KLF1, MYDGF, ITM2C, CD38, CYBB, ELANE, SEL1L, APOC1, FKBP2, AKR1C3, FIS1, REXO2, PRDX4, DYNC1I2, RNASEH2C, TUBB1, DERL1, UROD, XBP1, PDIA6, SNRPD1, CCND3, TXNL1, APMAP, HBA2, CKS1B, RTN3, MGAT2, TNFRSF17, FNDC3B, XRCC6, NUTF2, TIMM8B, PPIB, GZMA, FADS2, LSM4, ZDHHC12, ZYX, RAB1A, TRADD, CALM3, ATP5MC3, SEC11C, LAPTM5, CD52, CFD, PSME2, CA1, DERL3, TMEM258, ATP5PB, UQCR11, MICOS10, CDA, NAP1L1, GYPC, RPN1, TMED9, KLF6, H2AZ1, CORO1A, CSTA, TBCC, LAT2, CEACAM8, CCT4, HMGB1, CHCHD7, MPO, S100P, GSN, HSPD1, RER1, DNAJC1, DEFB1, LXN, FAM174C, DNAJB9, RNASE3, JTB, HLA-DRB1

Column: 13045_2020_941_MOESM14_ESM.xlsx-P19-gene
Caption: BMMCs. We used Microwell-seq on three healthy donors and established the analysis pipeline (Fig. S**1**)  Additional file 14: Table S1. Marker genes of individual t-SNE map
Genes (434): PDCD4, PDIA4, CCDC167, PRDX4, PRDX3, RGL4, PDIA6, ANXA3, CTSG, DNAJC4, ATP5MC1, LTB, CDK4, HMBS, SEC11C, FKBP2, LTF, CD53, SERPINB1, TNFRSF17, IFT25, PEBP1, HNRNPR, S100A4, LMAN1, GAPDH, IFI27L2, SRA1, BPI, MPP1, ARHGDIB, PPIB, MDK, HSD17B8, TXNDC15, JUN, CSF3R, PRELID1, CTNNBL1, LSM4, CA1, HLA-B, FBXO7, TMEM14C, SRP9, GYPC, HLA-DPB1, SLAMF7, RAB7A, ARG1, MZB1, APOBEC3C, SUMO1, KLF13, MIF, ITM2C, P4HB, TMEM258, HSPD1, EPCAM, SEL1L, ETFA, SELENOM, APH1A, ZDHHC12, ALOX5AP, GSTO1, SPAG4, S100A8, HLA-C, PRDX1, NDUFA2, BLVRB, CD27, NANS, SLC25A5, MT-ND2, ISG20, HSPA5, SOD1, CTSD, NME1, YIF1B, TPSB2, LCN2, RTN3, PDLIM1, MAT2A, CITED2, SLC38A5, EIF4G2, KLF1, HERPUD1, PSMC3, ATP5IF1, UCP2, FOS, HLA-A, TXNDC11, CALR, REXO2, GPI, ACTG1, PRDX2, FADS2, DEFA4, HPGDS, TOMM7, NDUFC1, DERL1, FKBP11, CST3, PGD, SMIM1, RNASE2, TXNL1, H2AZ1, GZMA, HP, HBD, ANXA1, XRCC6, ATP5MF, COPZ1, RAN, RER1, LGALS1, HBG2, CD24, NDUFAB1, DUT, HLA-E, DEFA3, NDUFAF3, ITGB2, GSTP1, GSN, SEC61G, HLA-DRA, SLC25A39, UBE2J1, SYNGR1, TPT1, HSP90B1, CD59, NHP2, UBAC1, RNF5, CTSC, SSR3, IMPDH2, CYSTM1, H2AZ2, HM13, TRAM1, RHEB, GMFG, HLA-DOB, AP1S2, ACTB, HLA-DPA1, B4GALT3, LXN, SH3BGRL, RRM2, IGLL1, FAM174C, CHI3L1, NUTF2, GCA, RPL14, BCLAF1, COX8A, UROS, MYO1F, DYNC1I2, PGLYRP1, CYBB, UQCRH, SNRPB, HBB, ERH, PSAP, NUDC, ITM2A, RPS16, CKS2, PCNA, STMN1, PLSCR1, MT-CO3, BLNK, SSR4, UQCRQ, DUSP1, MNDA, CD9, SRGN, MYL6, PA2G4, SLC66A3, ERGIC3, ARPC5, MICOS10, VIM, AHSP, SEC61B, HBS1L, HLA-DRB1, ID2, PIM2, APMAP, RETN, PSME2, TAF9, CHCHD7, HMGB1, CLPTM1L, MGST3, IL32, SPCS2, RNASET2, CSTA, CDKN2A, TMEM14B, CALM1, ATF4, TMEM59, UQCR11, CCT4, DNAJA1, CASP3, GLRX, MEF2C, ATP5MC3, SMIM24, SLC25A37, BST2, MYH9, YWHAB, S100A11, NME4, PHB1, ALAS2, FNDC3B, JUNB, APOC1, UROD, PDK1, RPS26, GLG1, TUBA1B, PCBP1, NOP10, CHCHD10, AZU1, KDELR2, NPM1, RAB1A, FCER1G, NAP1L1, DNAJB9, SLC40A1, NUCB2, TMBIM6, SVIP, HSPE1, COPE, IGFBP7, GNLY, CTSW, SDF2L1, OST4, CNDP2, SNRPE, NPC2, LAT2, HMGB2, CLEC11A, BLVRA, PPP1CA, ALG5, LAPTM5, ZYX, SNRPD1, SUMO2, BAX, TSC22D1, MT-ND3, CD38, CORO1A, PLAC8, TUBA1C, RPS21, MYDGF, JCHAIN, RPS27L, EMB, AIF1, THEMIS2, RNASEH2C, RNF130, CYC1, TMSB4X, MYL12A, RPN1, SELENOS, STOM, CRELD2, SAT1, EAF2, CAMP, BIN2, RNASEH2B, TMED9, FTH1, HSPB1, PKM, CD52, RGS1, CNRIP1, TYROBP, CNPY2, CDA, COX17, CDKN1A, PCLAF, NREP, ELANE, TUBB, HCST, HSPA8, CD74, CKS1B, DRAP1, SPCS1, TMUB1, TXNIP, GRN, TRMT10C, CFD, BSG, DNAJC1, PKHD1L1, RNASE3, RBX1, DYNLRB1, S100P, MPC2, LYZ, GATA1, CD79A, S100A9, GUK1, CALM3, LAPTM4A, MACROH2A1, DERL3, WDR46, MT-ND5, MANF, SELENOK, RABAC1, SELENOW, MYC, FIS1, MINPP1, CTSS, RPL23, LTA4H, BLOC1S1, MS4A3, CD36, NEU1, LMNA, MGAT2, XBP1, LMAN2, APRT, HMGA1, PFN1, FCN1, SARAF, TYMS, HBA1, S100A6, RPN2, SLC75A1, TPSAB1, SIVA1, TPI1, TXN2, DENND10, TSPO, S100A12, ECHS1, MT-ND1, ERLEC1, SRI, NDUFB9, TRADD, PRTN3, CEACAM6, TBCC, JTB, RPS4Y1, RHEX, MGST1, NDUFB1, ATP5PB, KLF6, TIMM8B, IFITM2, CA2, B2M, BTG1, LCP1, AKR1C3, CCL5, CST7, NKG7, IER2, CEACAM8, NOSIP, HBA2, PYCARD, TKT, MPO, MSRB1, LGALS3, SLIRP, LST1, ACADVL, CCND3
